Paper: PMC12817335 (part 2 of 2)
Source: Rummagene, which extracts columns of genes from supplementary tables. Genes are given as human symbols even where the study used another organism, and not in the table's order.

Column: dmm-18-052294-TableS10.xlsx-table_3_alphabetical-Gene_stable_ID
Genes (801): PRRC1, RFC2, AKT1, TIMP2, RANGAP1, COL4A2, USP30, SIPA1, PDLIM4, FBXO44, STAT3, EMILIN1, SCLY, MMP2, NHERF2, PLAUR, CCDC47, PBXIP1, RALBP1, OGFR, POLE, CD44, INTS1, RIPK1, TP53, PLCG1, ATP2A3, AAMP, GNB3, RPUSD3, WNT5A, MORF4L1, GRN, AXIN1, THBS1, TNRC6B, PPIB, COPG1, SSR2, SART1, HSD17B4, URI1, MAP3K9, KRT7, PPP6R1, PARP1, KRR1, CLU, RPL12, RAPGEF6, MYO5A, CCNL2, DDX39A, XRCC6, ARHGAP26, GANAB, SMCHD1, PSMC3, CARD10, BTG2, TRIM14, KDM5B, USP39, DDX20, HSPG2, CCDC57, UPF1, THBD, HSPB1, ZNF440, RASGRP1, CDK12, VPS8, GCDH, E4F1, CCDC136, SMC5, POLR2G, FOXJ1, EXOC6B, NARF, NLRC5, DHX9, NUP188, HMGN2, B4GALT2, IDS, PKD1L1, GOLGA7, NBPF15, THAP4, BSCL2, A2M, ZNF394, PTPRF, OGDH, WNK2, CSNK1G2, RUFY4, PITRM1, ARFGEF1, CRTC2, PGP, HNRNPA0, NUP210, PHF20L1, FKBP15, CRYAB, SIAH1, LGALS3BP, PKD1, PDIA4, EPDR1, UBN1, AP2B1, CDKN1A, FOXK1, TMC8, RASAL3, HIF1A, AKAP17A, KDM4A, CNPY3, MAFF, CDK13, UBAP2L, GNL3, TNNC2, SMC3, IRAK1, SORD, ANKFY1, CLSTN1, LAMA5, GTF2F1, AP1M1, USP48, CBLB, SGSH, PACS1, PRSS8, CCT5, BCL3, PRRC2B, JMJD1C, GBP3, FTH1, IDH3B, AHR, PPP1CA, COL1A1, FN1, RAD54L2, AHNAK2, ZDHHC5, SRRT, RPL26, MYO1D, NR4A2, FGFRL1, ZC3H7B, RGS12, IK, CUL4B, SET, EP300, DUSP2, DUSP10, ADAMTS4, BAHD1, TSPYL2, SPTAN1, CFLAR, ZNF205, HCFC1, DGKA, ACSS1, WDR36, NME2, DSP, ARFGAP2, FOXO3, VPS18, TTC7A, FHL1, DNAJB12, SERBP1, RPL37, EIF3A, BCL9L, EIF6, ANXA6, KCMF1, PDZD2, IRF2BPL, ACTA1, PRMT1, MED13L, BBIP1, ICAM3, ALG12, NCOA3, VCL, ZNF346, U2AF2, ZSCAN18, PKN1, ERAP2, CAPN2, NPC2, LIN7C, GRWD1, ZAP70, CDC42EP3, SMYD5, SUGP1, CTSD, SULF2, PEBP1, EVPL, RREB1, BCAS2, WDR90, MAPK3, MPRIP, GET4, DUSP12, NOTCH2, EIF4G1, SETDB1, CHPF, QSOX2, DPF1, REEP5, PFDN5, EPS8L2, PFKFB4, SERPINH1, PDE4B, GPKOW, FBN1, APBB1, NAGLU, PTPRS, PRMT2, CD74, IGBP1, RNF19B, ANXA11, SRCAP, CDK2AP1, MOB4, NFKBIZ, RCBTB1, GDI1, ACLY, SUSD2, COL5A2, GBF1, VDAC1, RASSF1, MGA, SUPT5H, CNOT12, RPL29, KLF6, AHNAK, SUN2, TAOK3, PLXNA1, ASXL1, RRAD, GDAP1L1, LZTS2, JAG1, IGF2R, ATXN2, PCBP1, ARHGAP30, PES1, EEF2, TAF4B, RNF10, EIF1AX, PSMB5, ZNF384, ARNT, TRIM28, JUND, BOC, C7orf25, TPM3, TRADD, PRKCI, MEGF8, SRRM2, LUC7L3, POLR2E, ZNF256, TELO2, MINK1, MED25, SERPINB9, GABARAP, ALDH9A1, BRD3, ALDH3B1, TBC1D23, IRF4, IDH3G, DMPK, VPS72, NFIC, IKBKG, WDR1, FBLN2, DUS1L, AP2A1, BIRC6, SNX1, CTNND2, DOT1L, ZNF837, EIF4A2, HECTD1, PSMD13, LCP1, IKBKB, MCAM, CTNNA1, COL6A1, RELA, SEZ6L2, PCMT1, LTBP3, INPPL1, UTP3, CNBP, FAU, RRS1, PHAX, KAT2A, DAGLB, SBF1, RNF19A, ATF3, NRAS, TRIO, BICD1, CDKN2AIP, ACTN1, ZFP36L1, CRIP2, SIPA1L3, TRAPPC2L, APBB1IP, MMP14, ZC3H13, TPPP3, ARAF, PSMD1, TRIAP1, HNRNPK, INPP5K, TIMM50, ADRM1, GYS1, GPR35, RNF145, CMTM7, IRF2BP2, ISYNA1, PRCC, TJP3, NFKBIA, ALDH1A1, MST1, PRKAR1A, PTBP1, ADAR, GLYCTK, PLBD1, PARS2, MLST8, SH3BP2, PIGR, SPICE1, SIN3A, LTBP4, KIF2A, RNF34, DPYSL3, MEA1, ABCA3, GLG1, LRP5, LRRC4B, COL8A2, BCAM, SUMF2, FBXO6, CNOT1, DDX49, GSTK1, WDTC1, ARMCX5, HDGF, MEGF6, YWHAZ, NKX2-1, SNRNP35, ADCY1, PAM, KHDRBS1, C3, EML3, EFEMP1, RPL28, MBD3, EEF1A1, ITGB4, CTNND1, TSEN2, MICALL1, PPIA, SF3B1, SEC13, ZNF318, FKBP1A, CPNE5, PTPRM, TRIM24, CSF1R, DHX34, PKM, JMJD8, MICALL2, CNKSR1, SOD1, AEBP1, UBA7, NUDT19, ANKRD54, ACSF2, NDUFV1, SNRNP200, RHOG, FOXL1, ILF2, CYFIP2, SFTPA1, ADD1, RTKN, CKAP4, TCP1, XPO1, XBP1, SF3B4, PLCB2, ACTB, CRABP2, LCMT1, ARHGEF1, TNRC6C, HECTD3, THBS2, NFRKB, RNF213, SPATA2, CHMP1A, SATB1, CCND1, ACAA2, ING3, ISM1, XAB2, DUSP1, MIIP, GFPT1, EGFL7, OCIAD2, HES1, NEK1, CTDSP1, EPHB3, STAG2, CEACAM6, AKNA, PML, PAICS, RFC4, DST, ZRANB1, ATF4, ROCK2, CYLD, RPL19, BCL6, TCEA1, ZNF83, UBE2Q1, TOPORS, SHC2, DCHS1, FNDC1, COMP, COBL, BAG1, PPP1R13L, BCOR, UBA1, NBAS, NVL, AP2M1, ATN1, WBP2, DDX23, KPNA2, HNRNPH3, GTF2IRD2, EHBP1L1, ZFPL1, ITGA5, ARHGAP25, LMTK1, NOLC1, CLDN3, TAF1C, PRMT2IP, ARAP1, IL32, GRPEL1, FCHO1, CDC25B, ATXN2L, NFE2L1, PLEC, LAT, DTX4, PLEKHJ1, PDE2A, PCID2, ZBP1, SEMA5B, FLNA, HIVEP2, EDF1, EIF2S3, PTPN12, PRMT6, RASGRP2, ANXA7, HTRA3, NOAZFP, UBE2B, COL6A3, SRSF2, PRDX1, BIN3, HIPK3, ILF3, RAI1, POLR2J, MED19, PCDH12, ARPC5L, PPP6R2, CTC1, ASIC3, SETD2, PHF3, SRSF6, EGR1, LRP11, ZNF219, PLXNB2, UROD, IMPACT, TPGS2, MBD6, REPS1, SMG8, ANGPTL2, FAM13A, ALKBH6, TADA3, SIX5, FOSL2, VPS37D, GRAMD1A, TSC2, TNS1, GON4L, EDC4, WIZ, CBFA2T2, UBR4, GZMM, SEC24C, FHL2, CLEC16A, LONP1, WASF1, CCDC88C, TALDO1, MYH14, KIF1C, CPAP, HNRNPA3, CIT, ARHGAP44, SIRT7, TPM2, SLC4A1AP, NEDD4L, ARRB2, ASH1L, HAUS7, CP, OLFML2A, C1orf122, KDM5C, HERPUD1, PLOD3, RRBP1, HSPA8, SMG5, NUMA1, RPL22, TNRC18, PAK4, HMG20B, COL1A2, CPNE1, FOXP4, HNRNPC, ARF5, HDLBP, ULK1, TRAK2, COX6B1, LRP1, GALNT12, FLNB, CEP164, APBA3, RHOBTB2, ADAM8, FAM13B, CLIP1, HSPA5, CAMSAP3, C11orf16, ELP3, FGFR3, AFAP1, IVNS1ABP, GPC1, EIF2AK2, BAZ1A, DNAJA1, TIAL1, CHMP4B, CAPG, CECR2, ARHGEF18, PSMC2, THOC2, NR4A1, LSR, TLN1, JUP, UBB, NOTCH3, ACO2, THSD1, UTRN, BCORL1, YME1L1, CEP192, RAPGEF1, MAZ, CTBP2, NSD1, LIMD2, FYN, TUBB3, UBA52, ZNF516, RPL5, EEF1A2, TLE2, SLC3A2, TRIM8, VPS13D, PTPN6, ARID4B, CELSR1, AMY1A, PDPK1, CTSK, PLEKHH3, SMTN, EPN1, ST6GALNAC1, ALAS2, IWS1, KIAA1217, DGKQ, MAN2B1, REST, C11orf68, ADM, ASPSCR1, IL17RA, ARPC2, PIP5K1C, MAP7D1, RBBP6, ITGB5, ARHGAP21, DOCK2, SYTL3, TGFB1I1, CDR2, KLF4, LRBA, ZC3H18, RHOB, MYOM3, NDUFS7, NSMCE1, REV3L, STK25, SCARF2, CCT7, HMGB2, SH2B2, SYNE2, PTGS2, SREBF2, RPL24, EPC1, ARHGEF16, RHBDF1, TUBB6, NCOR2, HADH, DHX38, MZF1, FSCN1, HDAC5, USP36, BAG5, ATXN10, WDR18, RALGAPA2, KIFC2, BMS1, TACC2, EIF4G2, VCP, RPL15, LOXL2, ARHGEF12, COL4A1, TOR1AIP1, PHKB, ENC1, C1QTNF1, DIDO1, PABPC4, PARD3, EXOSC5, FLAD1, SF3B2, MTHFS, AP3D1, PMM2, TNFRSF10B, PLCB3, SNX6, BIN2, MOB2, IPO5, RAC2, GAPDH, HPCAL1, GGA1, SFN, C16orf89, PABPC1, NOL8, SNIP1, ANXA1, CCDC9, CD2BP2, PCBP2, DAZAP1, HSPA9, IER2

Column: dmm-18-052294-TableS10.xlsx-R-Name
Genes (838): YME1L1, TSEN2, SNRNP35, PLCB2, SYTL3, TBC1D9B, PDIA4, ARHGAP25, ANGPTL2, GNL3, PPP6R2, OGFR, BCAM, MICALL1, CPSF1, IKBKB, ZRANB1, DHX34, SMCHD1, IWS1, SNX1, PCMT1, TNRC18, FAU, TOR1AIP1, U2AF2, SBF1, C16orf89, PDXDC1, IDH3B, COL6A3, GYS1, ERAP2, MTHFS, RPUSD3, E4F1, PABPC4, CEACAM6, CD44, HSPA8, DCHS1, AP3D1, SUN2, SNRNP200, PPIA, EIF4G2, BOC, ABR, TAOK3, LCP1, RHOB, URI1, HLA-A, NEDD4L, PARD3, REST, CCND1, RTKN, POLE, CCT7, PPP1R18, ZAP70, NBAS, ZNF516, C11orf16, ITGB5, TNRC6B, AHR, ZC3H18, CRIP2, ARMCX5, CEP164, KIAA1217, RAPGEF6, HNRNPA3, DAGLB, TRIM28, MBD6, AHNAK2, ALAS2, SCRIB, PLOD3, TOPORS, CBLB, CTSK, RPL28, GANAB, PCID2, BTG2, TSC2, PTPN6, FCHO1, THAP4, UBA52, SERBP1, DNAJA1, INTS1, PML, CLSTN1, PRMT2, HERPUD1, LRP5, RCBTB1, GCDH, KLF6, EHBP1L1, PTPRS, ACTA1, EPHB3, ISYNA1, BBIP1, ZC3H13, LIMD2, SEC24C, GON4L, KRR1, EGFL7, CRTC2, HNRNPH3, NFRKB, PLCG1, YWHAE, GFPT1, SFTPA1, ARPC5L, CUL4B, TNNC2, ZNF837, GRN, JAG1, EIF2S3, ZNF256, CPAP, ADD1, PCBP2, MORF4L1, VCP, ATN1, MAN2B1, CLU, OGDH, TUBB6, HDGF, NSD1, APBB1, HSPA5, CIT, CELSR1, EIF3A, MED16, RAC2, CDKN2AIP, RANGAP1, PIGR, DGKQ, HIF1A, UBE2B, AKAP17A, MGA, ATF3, LIN7C, ILF3, PEBP1, EPC1, RBBP6, KRT7, GCN1, NPEPL1, HNRNPK, MAP7D1, CCDC136, YWHAZ, SMYD5, GSDMD, WDR90, NOTCH4, ACTB, IMPACT, MAGI1, FLNB, ATF4, VPS18, ARHGEF1, ADRM1, RNF31, DST, VCL, GNB3, BCAR1, XRCC6, ARHGAP21, ITGB4, ARF5, FLNA, TIAL1, IRF2BPL, NR4A2, TIMP2, CD2BP2, EXOC6B, TNRC6C, MLST8, FBXO6, HTRA3, RFC4, CCDC47, TRAPPC2L, PTGS2, MAZ, FHL2, AKNA, RHOBTB2, PTPN12, GET4, NHERF2, KDM5C, NUP210, FBXO44, EIF4A2, RHBDF1, CANX, ADAM8, NKX2-1, AKT1, MMP2, ARFGAP2, AFAP1, SF3B4, COBL, ABCA3, IRAK1, BSCL2, GABARAP, THBD, NME2, RUFY4, PARP1, DDX49, DUSP1, PSMC3, CBFA2T2, C7orf25, USP39, FBLN2, UTRN, KPNA2, ALG12, CAPG, LAT, PSMC2, UBB, SUSD2, RREB1, PSMB5, MEA1, ZNF384, ACSF2, ZNF83, USP48, CDR2, DUSP12, BCOR, CRYAB, CP, UBA7, CTC1, PKD1, SLC3A2, FKBP1A, CDK13, VPS37D, CCDC88C, C3, CYLD, RNF19A, SART1, NUMA1, SPTAN1, UBN1, BIRC6, SIAH1, CD74, ATF6B, SHC2, DGKA, ATXN10, UBL7, TJP3, ARHGEF16, JMJD8, DUSP10, CPNE5, MIF, EVPL, LTBP3, PAICS, RAPGEF1, PRMT6, TLN1, KHDRBS1, CEP192, A2M, DHX9, PAK6, CSF1R, POLR2E, MEGF6, GZMM, TSPYL2, CFLAR, KIF2A, ACTN4, XPO1, BRD3, FGFR3, JUND, RASAL3, EGR1, MOB4, DHX16, UBE2Q1, CRABP2, DIDO1, MIIP, FOXP4, RPL24, WDR18, BCL3, DDX24, LMTK1, DMPK, PLCB3, LCMT1, IKBKG, SF3B2, ARPC2, DUSP2, SMTN, ACAA2, NDUFS7, NOLC1, INPP5K, TLE2, HNRNPA0, DOCK2, HLA-C, CKAP4, HMGN2, SURF1, SACK1H, ASH1L, EIF1AX, FBN1, EPN1, TELO2, PRRC2B, COL6A1, PRRC1, JUP, NUDT19, ZNF440, PFDN5, SERPINB9, PPP1CA, SREBF2, FYN, BIN3, PDZD2, PRKCI, CFAP221, ADAMTS4, MUC20, ACAP1, COL1A2, PARS2, EEF2, AP2B1, KDM5B, CTNND1, SIX5, HNRNPH1, ARHGAP44, RETREG2, STK25, THOC2, TAF1C, CAPN2, ADAR, ASXL1, SMCR8, EEF1D, ACTN1, MCAM, IL32, INPPL1, WDR36, DHX38, SH3BP2, IK, MYH14, SCLY, CDK12, COL4A2, EDC4, SET, SH2B2, IPO5, COMP, WNK2, AAMP, FKBP15, FLAD1, CLEC16A, GDI1, ARRB2, PACS1, RNF145, NAGLU, RPL26, BCL6, REV3L, SLC4A1AP, RNF19B, ARAP1, SULF2, TPM2, ZC3H7B, ST6GALNAC1, CCNL2, HSPB1, CNBP, HECTD1, MED19, PAM, EIF2AK2, ALKBH6, POLR2J, KIF1C, PTBP1, EFEMP1, LRRC4B, SOD2, PRDX1, HIPK3, SNIP1, AHNAK, PLBD1, TADA3, CNOT12, CARD10, EPDR1, CTNNA1, PDLIM4, RIPK1, ARFGEF1, LZTS2, TRADD, MEGF8, TUBB, SMG8, NVL, REPS1, NR4A1, SRRT, THBS2, HMG20B, TRIM8, PRMT2IP, MYOM3, COL5A2, GRWD1, CNKSR1, REEP5, CYFIP2, HAUS7, BAZ1A, LRBA, SETD2, IRF4, BAG6, RPL19, COX6B1, ZNF205, SETDB1, CTSB, LRP11, PLEKHH3, BMS1, ZNF346, ACLY, HDLBP, SUGP1, ARHGAP26, RPL22, SUMF2, XAB2, COL4A1, PGP, GPKOW, GART, PIP5K1C, NOTCH2, CTDP1, PRSS8, DAZAP1, RHOG, C11orf68, LUC7L3, TUBB3, SIN3A, CDK2AP1, PLXNB2, PPIB, TBC1D23, MMP14, ZDHHC5, ARNT, WNT5A, BIN2, TGFB1I1, ISM1, TALDO1, NFIC, JMJD1C, GAPDH, POLR2G, ANXA7, EEF1A2, CSNK1G2, EDF1, UBR7, PABPC1, QSOX2, TPGS2, ZFP36L1, TRIM24, B4GALT2, GRAMD1A, TAF4B, PCBP1, RPL37, RPL5, MZF1, GSTK1, SORD, UBA1, LOXL2, FCGBP, DOT1L, CNOT1, RALBP1, FOXK1, NCOR2, PPFIA1, BAHD1, NFE2L1, RASGRP1, ALDH3B1, PSMD1, SPATA2, ILF2, SMC3, MAPK3, GTF2IRD2, PCDH12, TNFRSF14, NEURL4, PBXIP1, USP36, GTF2F1, EPS8L2, RASSF1, GOLGA7, EIF5A, RNF34, TRIO, PDPK1, UBR4, KANSL1, SFN, EML3, FOXO3, HIVEP2, PPP6R1, PLAUR, HERC2, UROD, DDX39A, PAK4, KCMF1, CDKN1A, NARF, OLFML2A, SMC5, ARAF, SRSF2, SUPT5H, PKM, AEBP1, UBAP2L, NFKBIA, PES1, ATXN2, FOSL2, CNPY3, KLF4, PFKFB4, CMTM7, SF3B1, TRIM14, UPF1, ANXA1, AP2M1, TNS1, IER2, BICD1, NEK1, SSR2, SYNE2, KDM4A, CPNE1, STAG2, ALDH1A1, ZSCAN18, SCARF2, MYO1D, TIMM50, HECTD3, NOAZFP, CTBP2, RFC2, SEC13, PLEC, EIF4G1, ARHGAP30, APBA3, CTNND2, LGALS3BP, CAMSAP3, BCAS2, SOD1, RNF213, GALNT12, DPYSL3, CFB, SIPA1, HSPA9, ITGA5, MED13L, PDE2A, ANXA6, CECR2, MYH11, PDE4B, CLDN3, RNF10, ENC1, ASIC3, WIZ, RPH3AL, VDAC1, THSD1, IGBP1, TNFRSF10B, TRAK2, ALDH9A1, CDC42EP3, RNF187, DDX20, SIPA1L3, PHF1, ANKRD54, NOL8, GLYCTK, BAG5, SRSF6, ELP3, IL17RA, ANKFY1, SGSH, IVNS1ABP, BCORL1, PRCC, WDTC1, SIRT7, ATP2A3, CHPF, DTX4, SEZ6L2, RASA3, C1QTNF1, TCEA1, FOXJ1, HLA-E, PRKAR1A, MAP3K14, IGF2R, RRBP1, DAXX, HADH, MAPT, PHF3, KIFC2, HCFC1, DDX23, RELA, MAP3K9, ZNF219, RALGAPA2, TTC7A, IDH3G, NCOA3, SBNO2, THBS1, CTDSP1, TUBGCP3, ZFPL1, HSPG2, HSD17B4, FOXL1, USP30, TCP1, EMILIN1, BAG1, DUS1L, ADCY1, IRF2BP2, OCIAD2, PSMD13, TMC8, EXOSC5, LPCAT1, VPS13D, PLXNA1, DSP, CHMP1A, CHMP4B, CCT5, CCDC57, EEF1A1, ZNF318, PHKB, TRIAP1, ARHGEF12, RGS12, SPICE1, RRS1, C1orf122, RAI1, SMG5, AP2A1, MPRIP, GBF1, PKN1, PTPRF, SATB1, RGL2, PMM2, NSMCE1, COL8A2, ICAM3, HDAC5, MAPK15, PUF60, ANXA11, IDS, ACSS1, STAT3, FAM13B, CDC25B, HPCAL1, PHF20L1, KAT2A, BCL9L, LSM14A, HBP1, FGFRL1, PCGF2, PLCL2, RRAD, TPM3, SEMA5B, PHAX, MAFF, WASF1, PRMT1, RASGRP2, PKD1L1, PRRC2A, INPP5D, RAD54L2, SNX6, ARID4B, NOTCH3, CLIP1, ARHGEF18, SRRM2, APBB1IP, MINK1, WDR1, ADM, GBP3, LSR, ID3, CTSD, CCDC9, DPF1, GPC1, EP300, ZNF394, HMGB2, EIF6, ZBP1, ROCK2, MICALL2, RPL12, LAMA5, SERPINH1, NFKBIZ, PPP1R13L, PLEKHJ1, SRCAP, NDUFV1, COPG1, MYO5A, NLRC5, FNDC1, GRPEL1, ASPSCR1, HNRNPC, UTP3, GPR35, DNAJB12, AXIN1, RPL15, ULK1, WBP2, TACC2
